Paper: PMC10562488
Gene lists read by software from the paper's tables and supplementary files (Rummagene). Names were converted to human gene symbols, whatever the organism studied; row order is not kept.

Column: 41598_2023_42948_MOESM4_ESM.docx-0-Target_Gene
Caption: Primers were synthesized and provided by the Beijing Institute of Genomics (China) (Supplemental Table **1**)  Supplementary Table 1
Genes (5): CD274, GAPDH, JAK2, STAT3, TUG1
